Paper: PMC5908790
Source: Rummagene, which extracts columns of genes from supplementary tables. Genes are given as human symbols even where the study used another organism, and not in the table's order.

Column: 41389_2018_43_MOESM1_ESM.docx-3-Gene_Target
Caption: and grown in recommended medium. Details on antibodies and TaqMan probes used are in **Supplemental Methods**  Supplemental methods
Genes (22): ANLN, ASPM, BUB1B, CCNA2, CCNB2, CDCA7, DEPDC1, DUSP4, DUSP6, EGR1, ETV5, GAPDH, KNL1, NCAPG, NDC80, NUF2, PBK, SPRED1, SPRED2, SPRY2, SPRY4, TTK
